Paper: PMC4710036 (part 2 of 3)
Gene lists read by software from the paper's tables and supplementary files (Rummagene). Names were converted to human gene symbols, whatever the organism studied; row order is not kept.

Column: 13148_2015_168_MOESM3_ESM.xlsx-LS_vs_M-Unnamed_13
Genes (211): AATF, ABLIM2, ADAM18, ADAM2, ADAMTS16, ADARB2, ADPRH, AJAP1, ALG9, ANKRD11, ANKRD33B, ANKRD6, APOB, ARHGEF10, ARMC2, ASB8, ATAD3A, ATP10A, ATP11A, ATP2B2, AXIN1, BAIAP2L1, BANP, BLOC1S2, C1QC, CACNA1C, CACNA1G, CACNG5, CCR7, CDH6, CELF2, CFLAR, CGNL1, CHSY1, CLCN7, CLCNKB, CLPTM1L, COL11A2, CREB5, CRTAC1, D2HGDH, DCAF4L2, DEFB128, DIABLO, DIP2C, DLGAP2, DNMT3L, DNTT, DOCK1, DSCAM, DTHD1, EIF3B, EP400, EPAS1, ETV7, FAM193A, FAM53B, FAM78B, FAXC, FLOT1, FOXK2, FRMD4A, FUCA1, GABRB3, GLI2, GPR158, GPR37L1, GSDMD, GSE1, GUCY2D, HDAC4, HFE, HIPK2, HLA-DOA, HSD11B1, HSPA12A, HSPG2, HTRA1, IFT38, IL17RD, INPP5A, ITGB4, KCNG2, KCNK1, KCNQ1, KDM4B, KIAA1671, KLHL21, KRT14, LIF, LPAR2, LPIN1, LRRN1, MAD1L1, MAEA, MAN2B2, MDGA2, MGMT, MIDN, MITF, MLLT6, MYOM2, MYT1L, NAGPA, NAPSA, NCALD, NCAM1, NDUFAF6, NDUFV1, NFASC, NMUR1, NPR3, NSG1, NUAK1, OBSCN, OR10K2, OR8U8, OSBPL3, OVCH1, PBX1, PCBP3, PCNX3, PDGFA, PDLIM3, PGBD5, PGK2, PIEZO1, PIK3R1, PIP5K1C, PKD1L2, PLEKHA7, POM121C, PRAMEF1, PRF1, PRPF8, PTP4A3, PTPN6, PTPRN2, PTPRZ1, QTGAL, RAB11FIP1, RADIL, RASA3, RFC2, RFX4, RHOBTB1, RIMBP2, RIMS1, RNPEPL1, RPTOR, SATB2, SCN4A, SCN5A, SDF4, SDK1, SDK2, SEC16B, SHANK2, SHC2, SHISA2, SKI, SLC12A6, SLC22A12, SLC5A2, SLC9D1, SLCO2B1, SLFN12L, SMOC2, SORCS2, SPATA31H1, SPTBN1, ST3GAL1, STOM, SYT1, TACC1, TBCD, TCERG1L, TEKT5, TENM4, THAP4, THEMIS, TIPE1, TLDC2, TLN2, TMCC2, TMEM131, TMEM132C, TMEM212, TMTC4, TNF, TNFRSF21, TNS3, TOP3B, TRAPPC9, TRIM27, TRIM42, TRPC7, TSPAN32, TSPAN9, TTLL8, UBAC2, UNC5A, VANGL2, VPS53, VWA7, ZBTB12, ZFP2, ZFPM1, ZFPM2, ZFYVE28, ZNF668

Column: 13148_2015_168_MOESM3_ESM.xlsx-LS_vs_M-Unnamed_28
Genes (199): ACER3, ACOX3, ACVRL1, ADGRL1, AHCYL1, AK1, ALDH9A1, ANKMY1, ANKRD11, ANKRD34A, APOBEC3B, ARHGAP27, ARSG, ATF6B, BAD, BCL9, BIK, BRSK2, C14orf93, C1QTNF12, C1R, CAVIN1, CCDC88C, CCDC9B, CD302, CD58, CHAMP1, CHCHD10, CILP2, CIMAP1C, CIMAP3, CMIP, COL23A1, CRISPLD2, CSPG4, CTDSPL, CYRIA, DENND3, DPF3, DSE, DSTN, DTNA, ENTPD7, ESD, EVC2, FAXDC2, FBLN5, FCHO1, FGD4, FGF2, FIP1L1, FOXK1, FRMD4A, FSTL1, G6PC3, GAS7, GLT8D2, GNA12, GNRH2, GPD2, GPX1, H1-0, HIVEP3, HMX2, HNRNPUL1, IFNLR1, IFT57, IGFBP4, IGFBP6, IL10RB, INSC, ITGAE, KCNN3, KIF1B, KLF13, KLHL31, KMT5B, LAMB2, LDHA, LDLRAD3, LHPP, LIMS2, LIN9, LIPC, LRRC59, LTBP1, LTBP3, LZTS2, MACF1, MACROD1, MACROH2A2, MAD1L1, MAN1C1, MAP3K20, MARCHF8, MEIS1, MIB2, MINAR1, MPDU1, MPO, MRC2, MSRA, MTARC2, MYLIP, NCOR2, NENF, NFIC, NPM2, NPTX2, NQO1, NR2F6, NUMA1, OSBPL5, PAPLN, PARD6G, PBX2, PCSK6, PER1, PIEZO1, PIMREG, PIP4P2, PLAAT5, PLXNA4, POMT2, PREX2, PRKACA, PRKCZ, PRKRIP1, PRR12, PTPRN2, PVR, PWWP2B, QPRT, RAB11FIP3, RAB13, RAB37, RAB3IL1, RADIL, RAPGEF3, RARA, RASL10B, RASSF2, RBFOX2, RBM24, RCVRN, RIMBP2, RPL22, RPTOR, RSU1, RTN3, RTN4RL2, RXRA, SCNN1A, SECTM1, SEPHS1, SH2B2, SKIDA1, SLC13A5, SLC16A5, SLC18A2, SLC25A37, SLC2A9, SLC38A10, SLC49A4, SLFN12L, SPEF1, SPIDR, SRF, SRGAP3, SURF6, SYNGAP1, SYNGR1, SYNPO, TBC1D14, TBC1D23, TCF7L2, TEX14, TGIF1, THEMIS2, TMEM25, TNFSF4, TNK2, TNR, TRAF4, TRARG1, TRIL, TSPAN4, TTBK1, UBLCP1, UBXN2A, UNKL, USP44, VKORC1L1, VWA5B2, YPEL3, ZMIZ2, ZNF470, ZNF48, ZNF583

Column: 13148_2015_168_MOESM3_ESM.xlsx-M_vs_P-Unnamed_13
Genes (1020): AACS, ABCF3, ABHD10, ABI1, ABLIM1, ABLIM2, ABR, ABTB1, ABTB3, ACACA, ACADL, ACE, ACOX3, ADA2, ADAMTS10, ADAMTS2, ADAMTS9, ADAP1, ADARB2, ADCK5, ADCY9, ADGRB1, ADGRD1, ADPGK, ADRM1, AEBP1, AEN, AGAP1, AGO2, AHNAK, AHNAK2, AIPL1, AK1, AKAP8, AKAP8L, AKR1B15, AKT1, ALPG, ALPL, ANKDD1A, ANKK1, ANKRD2, ANKRD39, ANKS1A, ANKS1B, ANO8, APC, APCDD1, ARHGAP12, ARHGAP24, ARHGAP31, ARHGEF7, ARID5B, ARL13B, ARSG, ASAP1, ASB1, ASGR1, ASPSCR1, ATF6B, ATG4B, ATP2A2, ATP6V0A2, ATP6V0A4, ATPAF1, AURKB, B4GALNT4, B4GALT2, BACH2, BAG6, BAHCC1, BAIAP2, BAIAP3, BANF2, BANP, BCL2L15, BCL9L, BDKRB2, BEND6, BLOC1S4, BMERB1, BRD2, BRD9, BRSK2, BTBD17, BTBD18, BTBD2, BTBD8, BTNL2, C14orf93, C1QTNF2, C1QTNF7, C4orf50, C6orf136, CA13, CA5A, CA7, CABCOCO1, CABP7, CACNA2D1, CACNA2D4, CACNB2, CALCR, CALHM3, CAMKK1, CAPN13, CAPN2, CAPRIN1, CAPZB, CARD14, CARS2, CASKIN2, CASZ1, CATSPER1, CBFA2T3, CCAR2, CCDC106, CCDC117, CCDC136, CCDC154, CCDC167, CCDC40, CCDC68, CCDC85B, CCDC88B, CCM2, CCN1, CCN2, CCND2, CCNF, CCNH, CCNI2, CCNP, CCNT1, CCZ1B, CD86, CDC42, CDH1, CDH12, CDH23, CDH4, CDH5, CDH9, CDHR4, CDK15, CDK2AP1, CDK6, CDYL, CELA2A, CEND1, CEP104, CFAP251, CFAP65, CFAP74, CGA, CGB8, CHCHD6, CHIT1, CHLSN, CIART, CKM, CLDN11, CLEC3A, CLN6, CLTC, CMPK1, CNTN1, CNTNAP1, COA8, COASY, COL11A1, COL11A2, COL1A1, COL21A1, COL23A1, COL4A1, COL4A2, COL6A1, COL7A1, COLEC11, COMT, COPS8, COQ3, CORO1B, COX6B2, COX7B2, CPNE9, CREB5, CRK, CRLS1, CRTC1, CRYBB3, CRYGA, CRYL1, CS, CSGALNACT2, CSK, CSNK1D, CSNK1G2, CSPG4, CSTPP1, CTBP1, CUL5, CUL9, CUX2, CYP27C1, CYP2B6, CYP4F12, CYP8B1, D2HGDH, DAOA, DAPK3, DBN1, DCPS, DCT, DCTN4, DDOST, DDR1, DDX52, DEF6, DEF8, DEFB128, DEFB135, DEPDC5, DFFB, DGLUCY, DHRS11, DHX16, DHX36, DIMT1, DIP2A, DIP2C, DIS3L, DIXDC1, DLG2, DLG5, DLGAP2, DMKN, DNAH10, DNAH11, DNAH17, DNAH2, DNAH5, DNAH6, DNAI2, DNAJC11, DNAJC15, DNAJC27, DNALI1, DNASE1L2, DNMT3L, DOK7, DPPA3, DTNA, DTX4, DUS1L, DYNC1H1, DYNC1I1, DYRK2, EBF3, ECM1, EFNA2, EHHADH, EHMT2, EIF3G, EIF4E, ELL2, ELP6, ELSPBP1, EMILIN1, EOGT, EP300, EPB42, EPHX1, ERBB3, ERCC1, ERI1, ERN1, ESR1, EXOG, EXT1, EXTL3, F3, FAAH, FAM110D, FAM171A1, FAM180A, FAM193A, FAM193B, FAM204A, FAM20C, FAM53A, FAM78B, FAM8A1, FANCC, FARP1, FBLN1, FBN3, FBXL19, FBXO27, FBXO31, FBXO32, FCHO1, FCRL5, FER, FFAR4, FGD2, FGD4, FGF1, FGG, FHIP2B, FILIP1, FKBP11, FKBP4, FLI1, FLOT1, FLT4, FMOD, FN3KRP, FOXI1, FOXK1, FOXK2, FOXN4, FOXR1, FREY1, FRMD1, FRMD4A, FRMPD2, FSCN3, FUCA2, FUT6, GABRA5, GABRD, GALK2, GALNS, GALNT12, GALNT15, GALNT9, GARIN3, GAS2, GCC1, GCOM1, GEMIN5, GET4, GINS2, GJA8, GJB3, GJD3, GLB1L3, GLI2, GLI3, GLUL, GNG12, GNG7, GNRH2, GPAT4, GPATCH1, GPBAR1, GPD1, GPNMB, GPR151, GPR158, GPR162, GPR180, GPR20, GPR37L1, GPR88, GPSM1, GPX1, GPX5, GRB10, GREM2, GRIP2, GRM4, GSG1L, GSN, GSTCD, GUCY2C, HDAC4, HDLBP, HEXIM1, HHIPL2, HIVEP3, HK1, HKDC1, HLA-DOA, HLA-DRB5, HLA-E, HLCS, HMGCS2, HNF4A, HNRNPUL1, HOXA10, HRH1, HROB, HSPA1B, HSPA2, HTR1D, ICAM5, IFNAR2, IFT172, IGF1R, IGFALS, IGFBP4, IGSF9B, IL18BP, IL1RN, IL22RA1, IL34, IL36RN, IL40, INPP5A, IQCE, IQGAP3, IQSEC1, ITCH, ITGA6, ITGAD, ITGAE, ITGB4, ITLN1, ITPK1, IYD, JADE2, JAKMIP1, JPH3, JPT1, KALRN, KANK2, KANK4, KANSL3, KATNIP, KCNH4, KCNIP1, KCNIP4, KCNJ12, KCNN3, KCNQ1, KCNQ2, KDM4B, KDM6B, KHDC4, KIAA0232, KIAA0930, KIAA1755, KIF12, KIF13B, KIF1A, KIF26A, KIF26B, KIF3B, KIF3C, KIF5B, KLHL11, KLHL21, KLK11, KLKB1, KRT16, KRT77, KRTAP2-1, KXD1, LAMA5, LAMB2, LAMC3, LARP4, LBP, LCN9, LDB3, LDHA, LDHD, LDLRAD3, LGALS1, LGALS3BP, LGTN, LIAT1, LIG4, LILRB1, LIMD1, LIMS2, LINGO3, LIPC, LIPE, LMO4, LMTK1, LMTK2, LONP1, LONRF2, LPIN1, LPIN3, LRIT1, LRP1, LRP1B, LRPAP1, LRRC15, LRRC32, LRRC4B, LRRC59, LRRFIP1, LTK, LUC7L, LYPLA2, MACF1, MACROD1, MACROH2A2, MAD1L1, MAML2, MAML3, MAMSTR, MANBA, MANEAL, MAP1B, MAP2K2, MAP3K9, MAP7, MAPK15, MBNL2, MBP, MBTPS1, MCM7, MDFI, MECR, MED15, MEGF6, METRN, METTL27, MFHAS1, MGAM, MGAT5B, MGMT, MIA2, MIDN, MIEF1, MITF, MMADHC, MMEL1, MMP14, MMP20, MOCS1, MON1A, MOV10L1, MPDU1, MPP4, MPPED1, MPRIP, MPZL2, MRAP2, MRI1, MRNIP, MROH6, MRPL28, MSANTD1, MTG1, MTMR12, MTMR4, MTMR6, MUC4, MUC5B, MYL2, MYL3, MYL6B, MYLK4, MYO10, MYO16, MYO18A, MYO1H, MYO7B, MYOF, MYOM2, MYOT, MYRF, MYT1L, NCCRP1, NCOR2, NDST4, NDUFB8, NDUFS7, NDUFV1, NEDD1, NEURL3, NFATC1, NFIC, NFU1, NHSL1, NISCH, NKD2, NMNAT3, NMRAL1, NOL10, NOS2, NOSTRIN, NOTCH3, NOTUM, NPB, NR2C2AP, NR2E3, NR2F1, NRBF2, NRN1L, NRSN1, NRXN3, NSG1, NSUN7, NTF3, NTM, NTN4, NTSR2, NUP43, OBSCN, OCEL1, OCLN, OPN5, OR10AG1, OR2H1, OR4F6, OR6A2, OR6K3, OR6S1, OR8B8, OSBP, OSBPL7, OSCP1, OTUD3, P2RX1, P2RX7, PADI4, PAK6, PAM, PANK1, PARP15, PBX2, PCLAF, PDCD1, PDE1B, PDE4C, PDE6C, PDIA5, PDLIM2, PDLIM3, PDLIM4, PEAK1, PEBP4, PERM1, PEX5, PFKP, PGAM1, PGBDF, PGF, PHACTR1, PHLDA2, PIGS, PIK3CD, PIK3R1, PIK3R6, PIMREG, PIP5K1A, PITPNA, PKHD1L1, PLA1A, PLA2G4D, PLCB2, PLCH1, PLD6, PLEKHB1, PLEKHG5, PLEKHG6, PLOD2, PLXNA1, PNLIPRP3, PNPLA6, POFUT4, POLD3, POLE, POLR2C, POMT2, POU6F2, PPARGC1A, PPIF, PPM1F, PPM1G, PPM1L, PPP1R13B, PPP1R3B, PPP2R3A, PRAMEF1, PRDM1, PRDM16, PRKAG2, PRKN, PRKRIP1, PRL, PRMT7, PRND, PROKR2, PROSER2, PRRC1, PSD3, PSMB2, PSMB5, PSMB9, PSMD6, PTAFR, PTP4A3, PTPN5, PTPRE, PTPRN2, PURA, PUSL1, PXDC1, PXDN, R3HCC1L, RAB11FIP3, RAB36, RAB3B, RAB3D, RAD52, RADIL, RALGPS2, RAP1A, RAP1GAP, RAP1GAP2, RARA, RASAL2, RASAL3, RASL11B, RASSF2, RASSF8, RAVER2, RAX2, RB1, RBFOX3, RBM17, RBM24, RBM28, RBM47, RBM4B, RBP2, REDIC1, REM2, RETREG1, RFC5, RFFL, RFLNA, RFTN2, RFX4, RGL2, RGMA, RGS14, RHBDL2, RHOU, RILP, RILPL1, RIMS1, RIN2, RIOK3, RLF, RNF111, RNF13, RNF180, RNF185, RP1L1, RPN2, RPRM, RPS15, RPS6KA2, RPTOR, RRAS2, RREB1, RRM2, RRP12, RSAD1, RTN1, RUNX3, RYR1, S100A16, SAAL1, SBNO2, SCAMP4, SCAP, SCG2, SCGB1D1, SCN4A, SCOC, SDC4, SDK1, SEC14L1, SEC16A, SEMA3B, SEMA3D, SEMA4B, SEPHS1, SERP2, SERPINA6, SERPINB5, SERPINB6, SERPINC1, SERPING1, SETD3, SGK1, SH2B2, SH2D4A, SH3PXD2A, SH3PXD2B, SH3RF3, SH3TC1, SHF, SHISA4, SHTN1, SIAH3, SIDT2, SINHCAF, SIX5, SKAP1, SLC13A4, SLC15A1, SLC17A1, SLC26A1, SLC27A2, SLC29A3, SLC35B3, SLC35F3, SLC38A7, SLC39A11, SLC44A2, SLC45A4, SLC46A1, SLC51B, SLC5A1, SLC60A1, SLC6A1, SLC6A9, SLC7A10, SLC7A5, SLC8A3, SLC9A3, SLMAP, SLURP1, SMIM24, SMOC2, SMURF1, SMYD2, SMYD3, SNED1, SNRNP200, SNTG2, SNX8, SOD3, SORBS1, SORCS2, SORCS3, SPACA3, SPATA20, SPATC1L, SPI1, SPIDR, SPNS3, SPOP, SPSB1, SSU72, STAP2, STC1, STC2, STEAP1, STK10, STK24, STK32C, STX2, SUGP1, SULF2, SUMF2, SUSD2, SVIL, SYBU, SYNE1, SYNE3, SYNGAP1, SYNPO, SYNPO2, TACC1, TAF1B, TAFA3, TAFA5, TAP1, TAP2, TBC1D14, TBC1D21, TBC1D22A, TBCD, TCERG1L, TCF25, TCP11L1, TDRD10, TECPR2, TES, TFF2, TFF3, TGFBR2, TGIF1, TGM2, TH, THAP3, THBS1, THSD7A, TIFAB, TIMP2, TJP2, TKFC, TM4SF18, TM9SF4, TMCC3, TMEM119, TMEM120A, TMEM125, TMEM128, TMEM174, TMEM212, TMEM237, TMEM240, TMEM26, TMEM74, TMEM9, TMPRSS9, TNFSF11, TNK1, TNNT3, TNRC18, TNS2, TNXB, TOMM20L, TOP3B, TPM4, TPO, TPRG1, TRAF4, TRAK1, TRANK1, TRAPPC9, TRARG1, TREML1, TRIM10, TRIM11, TRIM2, TRIM21, TRIM31, TRPM2, TRPM5, TRPV3, TRPV4, TRRAP, TSBP1, TSC2, TSC22D4, TSPAN10, TSPAN14, TSPAN18, TSPAN9, TTC36, TTC39C, TTYH3, TUBGCP2, TXLNA, U2AF1, UBE2D1, UMODL1, UNC119B, UNC5A, UNC5C, UPK3B, USP18, UVSSA, VAPA, VARS1, VCAN, VGLL4, VIP, VNN1, VPS18, VPS26B, VPS37C, VPS37D, VPS52, VSIG10L, VSIG2, VWA5B2, VWA7, VWC2L, VWCE, WASF2, WDFY4, WDR25, WDR64, WNT1, WNT5B, WSCD1, WWP1, YTHDF2, ZBTB12, ZBTB20, ZBTB9, ZC3H7B, ZDHHC1, ZFPM1, ZFR2, ZKSCAN1, ZMIZ1, ZNF267, ZNF354B, ZNF362, ZNF365, ZNF396, ZNF423, ZNF445, ZNF577, ZNF611, ZNF665, ZNF681, ZNF708, ZNF766, ZNF80, ZNF844, ZSWIM4

Column: 13148_2015_168_MOESM3_ESM.xlsx-M_vs_P-Unnamed_28
Genes (599): ABCG4, ABR, ACAP1, ACER3, ACP5, ACSF3, ACTC1, ACTN2, ADAM11, ADAMTS17, ADARB2, ADCY7, ADORA2A, ADSS1, AGAP1, AHNAK2, AJAP1, ALDH1L2, ALDH5A1, ALPL, ALX1, AMZ1, ANKRD33B, ANKS1B, APCDD1L, APP, AQP10, AQP12B, ARAP3, ARHGAP30, ARHGAP40, ARMC3, ARRB2, ARSG, ASB13, ASCL2, ASPSCR1, ATAD3C, ATP10A, ATP6V0C, AVP, B3GAT1, B4GALT6, BAIAP2, BANP, BATF, BCL2, BLCAP, BRF2, BTBD16, C12orf42, C15orf40, C2CD2L, CACNA1C, CACNA1D, CACNA2D2, CADM2, CAMK1D, CAMKV, CAMTA1, CARHSP1, CARNS1, CCDC33, CCDC40, CCDC85A, CCDC88C, CCL26, CCND1, CCR7, CD28, CD300C, CD58, CD6, CD86, CDC42BPB, CDCP1, CDH17, CENPH, CENPV, CERS2, CETP, CHI3L2, CHLSN, CHST11, CIMIP1, CLCN7, CLDN14, CLDN6, CLDN7, CLIP2, CLNK, CLPTM1L, CLSTN2, CNIH2, CNPY1, CNR2, COCH, COG2, COL11A2, COL23A1, COL26A1, COL4A1, COL5A3, COX5B, CPXM2, CRABP1, CREB5, CRHR1, CRHR2, CSGALNACT1, CTNNA2, CTSW, CTTN, CXCR5, CYB5R1, CYBC1, DBX2, DCBLD1, DCHS2, DDAH2, DDR1, DDX17, DENND3, DHH, DHX16, DIP2C, DLGAP1, DMRT3, DMTF1, DMTN, DNAJB6, DNMT3B, DOCK6, DOK1, DPF1, DSE, DSTYK, DYNC2I1, DYSF, EHD1, EIPR1, ELMO1, EMP2, ENPP6, ENTREP2, EPB41L3, EPHA1, ERI3, ERICH1, ETV3L, ETV7, EXOC2, FAM181B, FAM234A, FAM90A7, FANCA, FARP1, FAT1, FBLIM1, FBLL1, FBLN2, FBRSL1, FCHO1, FEV, FGF14, FGF17, FGF4, FGF5, FHIP1A, FHIT, FIP1L1, FLT3, FOLR3, FOXI1, FOXK2, FPR2, FSCN1, FUCA1, FYB1, FZD5, G6PC3, GABBR1, GABRB3, GABRG3, GATA6, GDF3, GDF6, GFOD1, GGT1, GIPC1, GIPC2, GLT1D1, GNA12, GNAI2, GNAI3, GNAS, GP1BA, GP9, GPC5, GPR132, GPR37, GPRIN2, GRB10, HCLS1, HDLBP, HEBP2, HHATL, HID1, HIPK2, HLA-DPA1, HLA-F, HLCS, HMX2, HNF1B, HNRNPUL1, HPGDS, HS3ST3A1, HSBP1, HSF2BP, HSH2D, HSP90AA1, HTR3A, HTRA3, IFT140, IFT38, IGDCC4, IGSF21, IL12RB2, IL17RE, IL18BP, IL2RA, INPP5D, INTS1, IQCE, IRAK3, IRF5, ISG15, ITGAE, ITPR3, JAG2, JAKMIP1, JUNB, KCNH3, KCNJ8, KCNK1, KCNMA1, KCNQ1, KCNS3, KCTD5, KIAA0513, KIAA0930, KIF13B, KIF1B, KIRREL3, KLHL29, KRT1, KY, LAIR1, LAMA2, LAPTM5, LFNG, LGMN, LGR6, LHFPL2, LHPP, LILRB1, LILRB2, LIMD2, LMO3, LMTK1, LPAR5, LPCAT1, LRPAP1, LRRC27, LRRC34, LRRC3B, LRRFIP1, LSM2, LTB, LYPLA1, MAD1L1, MAL, MANSC1, MAP4K2, MARCHF8, MARCO, MB21D2, MBNL1, MCF2L, MECOM, MEGF11, MEIS3, METTL22, MEX3A, MFSD12, MGAT1, MGMT, MINAR1, MMD2, MMRN1, MOB3A, MPG, MPHOSPH9, MPPED1, MRGPRD, MSI2, MST1, MTG1, MTMR11, MYB, MYCN, MYL9, MYLK2, MYO1C, MYO1G, MYO7B, NAALAD2, NACC2, NADSYN1, NAGLU, NANOS1, NANOS2, NARF, NBEAL2, NCALD, NCKAP1L, NCOR2, NDE1, NDUFS6, NDUFS8, NECAB1, NEUROD1, NFE2L3, NFKBIL1, NINJ2, NKX2-3, NKX6-1, NMBR, NMUR1, NOTCH3, NOTCH4, NRCAM, NRROS, NSF, NSFL1C, NSG1, NT5C1A, NT5DC3, NTHL1, NTM, NTRK3, NXPE3, OCSTAMP, OGFOD3, OXER1, PACRG, PACS2, PALD1, PASK, PAX3, PBX2, PC, PCCA, PCYOX1, PCYT1A, PDE4D, PDE6B, PDE8B, PEPD, PFKFB3, PGS1, PHACTR1, PID1, PIK3AP1, PILRB, PIP5K1C, PITX2, PKNOX2, PLAAT5, PLAGL1, PLEK, PLEKHA2, PLPPR2, PML, POLN, PPFIA1, PPP1R1C, PRDX1, PRIMA1, PRKAG2, PRKAR1B, PRKCA, PRKCZ, PRKD1, PRKD2, PRPF8, PRR3, PRR5, PRR5L, PRRT1, PRRX1, PRTN3, PSMB8, PTGER4, PTGIR, PTPN6, PTPRN2, PTPRR, PTPRU, PWWP2B, QPRT, QTGAL, RAB32, RAB5IF, RAC2, RAD52, RADIL, RAP1GAP2, RBM20, RBM33, RD3, REEP4, RETN, RFC2, RFFL, RFTN1, RFX4, RGMA, RHOBTB1, RHOH, RIPOR2, RNASE2, ROBO3, RPN1, RPS6KA2, RPS9, RPTOR, RRAD, RSU1, RUNX1, RUNX2, SATB1, SAYSD1, SBNO2, SCARB1, SCML4, SDE2, SEMA3B, SEMA7A, SERTAD2, SEZ6, SFSWAP, SGMS2, SH2B2, SH3BP4, SHANK2, SHROOM1, SIDT1, SIGLEC6, SIKE1, SIM1, SIPA1, SKIDA1, SLC10A4, SLC13A5, SLC15A3, SLC16A3, SLC16A5, SLC18A2, SLC1A3, SLC22A12, SLC25A42, SLC26A1, SLC38A2, SLC43A2, SLC51A, SLC5A2, SLC7A5, SLC8A2, SLC9A1, SLC9D1, SLFN12L, SMOC2, SMTNL2, SMYD4, SNX20, SNX31, SORCS2, SORL1, SOX14, SPARC, SPATS2, SPNS3, SPO11, SPSB4, SRSF10, ST14, ST8SIA1, STOM, STXBP2, SUB1, SUSD5, SV2C, SYBU, SYNE2, SYNJ2, SYT17, TAFA2, TBC1D10C, TBC1D16, TBC1D24, TBCD, TBX1, TBXAS1, TCF7L2, TCN1, TECPR1, TECR, TESMIN, TEX30, TFDP1, TFR2, TGFBRAP1, THSD4, THSD7A, TIFAB, TINAGL1, TKFC, TM6SF1, TMC6, TMEM131, TMEM132C, TMEM33, TMEM92, TNFAIP8, TNFSF11, TNFSF8, TNIK, TNRC6B, TNS3, TOX, TP73, TPM1, TPRKB, TRAF1, TRAPPC9, TRIM15, TRIM36, TRPM1, TRPM8, TRPV3, TRPV4, TSBP1, TWIST1, UBLCP1, UBR4, UCHL1, UGGT2, UHRF1, ULBP1, UNC5A, UNKL, UST, UXS1, VARS1, VGLL4, VKORC1L1, VSIG2, VWA3B, VWCE, WDR20, WDR45B, WIPI2, WNT3A, WNT4, WNT5B, XXYLT1, YBX3, ZBTB12, ZC3H12A, ZC3H3, ZDHHC14, ZFPM1, ZFR2, ZFYVE28, ZIM2, ZNF423, ZNF502, ZNF519, ZNF549, ZNF665, ZNF668, ZNF680, ZNF69, ZNF749, ZNF772, ZNF845, ZNFX1, ZNHIT6

Column: 13148_2015_168_MOESM3_ESM.xlsx-P_vs_LS-Unnamed_13
Genes (889): ABCA3, ABR, ACAN, ACAP1, ACSL5, ACTC1, ADAM2, ADAM28, ADAMTS17, ADARB2, ADCY7, ADGRE3, ADM, ADORA2A, ADSS1, AFAP1, AFF3, AGAP1, AGAP2, AHNAK2, AJAP1, ALDH1A3, ALG1L2, ALPG, ALPL, ALX1, AMZ1, ANGPT1, ANK1, ANK3, ANKRD11, ANKRD33B, ANKRD55, ANKRD6, ANO1, ANO7, AOAH, APCDD1L, APOB, APOBEC3A, APOC2, APOL3, APP, AQP10, AQP12B, ARAP3, ARHGAP27, ARHGAP30, ARHGEF10, ARHGEF10L, ARHGEF2, ARHGEF28, ARL11, ARMC2, ARMC3, ARNT2, ARRB2, ARSG, ASB8, ASCL2, ATAD3A, ATAD3C, ATP10A, ATP11A, ATP2B4, ATP9A, AVP, AVPR1B, AXIN1, B3GAT1, B3GNT3, B4GALNT3, B4GALNT4, B4GALT3, B4GALT6, BAIAP2, BAIAP2L1, BANK1, BANP, BCAT1, BGLAP, BLCAP, BRCA2, BTBD16, C11orf87, C15orf40, C1QC, C1QTNF8, C2CD2L, C2CD4A, C8orf58, CACNA1C, CACNA1D, CACNA2D2, CACNB2, CADM2, CAMK1D, CAMK2B, CAMTA1, CANT1, CAPN1, CARD11, CBFA2T3, CBX2, CCDC172, CCDC33, CCDC40, CCDC85A, CCDC88C, CCL24, CCL28, CCL5, CCNA1, CCR7, CD22, CD28, CD300C, CD34, CD37, CD38, CD4, CD5, CD58, CD6, CD79B, CD86, CD93, CDC42BPB, CDCP1, CDH11, CDH17, CDH2, CEACAM21, CELSR1, CENPV, CERKL, CETP, CGNL1, CHI3L2, CHID1, CHLSN, CHRD, CHRM1, CHRNA4, CHST12, CHST9, CHSY1, CILP, CIMIP1, CITED4, CLCN7, CLDN14, CLIP2, CLNK, CLPTM1L, CLRN2, CMIP, CNPY1, CNR2, COCH, COG2, COL11A2, COL14A1, COL4A1, COL5A3, COMMD7, CPA6, CPLANE1, CRABP1, CREB5, CRHR1, CRTAC1, CRYBB1, CSF2, CSGALNACT1, CSMD1, CST7, CTNNA2, CTSW, CTSZ, CTTN, CXCR5, CYBC1, CYP51A1, CYTH4, DAB2, DAPP1, DARS1, DBX2, DCBLD1, DCHS2, DDAH2, DDR1, DDX17, DEAF1, DEF6, DENND1B, DENND3, DGKA, DGKI, DHH, DHX16, DIABLO, DIP2C, DLG1, DLG2, DMBT1, DMRT3, DNAH8, DNMT3B, DOCK1, DOK1, DPF1, DTHD1, DUS1L, DYNC2I1, DZIP1, E2F2, EBF3, EIF3B, EIPR1, ELMO1, ELOF1, EMP2, EMP3, ENPP6, ENTREP2, EP400, EPAS1, EPB41, EPGN, EPHB2, EPSTI1, ERICH1, ERLIN2, ESPN, ESR1, ESRRG, ETS2, ETV3L, ETV7, EXOC2, EXTL3, EYA4, F2R, FAAP20, FAM111A, FAM181B, FAM234A, FAM53B, FAM90A7, FARP1, FAT1, FAXC, FBLN2, FBRSL1, FBXL14, FCER1G, FCHO1, FEV, FGF1, FGF14, FGF5, FHIP1A, FHIT, FILIP1, FLOT1, FLT3, FMN2, FNDC11, FOXI1, FOXK2, FOXP1, FOXP4, FSTL3, FUCA1, GABBR1, GABRB3, GABRG3, GALNT5, GAREM1, GATA6, GDF10, GDF3, GFOD1, GGT1, GINS4, GIPC1, GIPC2, GIT2, GJC2, GLI2, GLIS1, GLP2R, GLRX, GLT1D1, GMPR, GNAI2, GOSR1, GP1BA, GP9, GPR132, GPR150, GPR158, GPR37, GPR37L1, GPRIN2, GRB10, GRIK2, GRTP1, GSE1, GXYLT2, GZMB, HCLS1, HDAC10, HDAC4, HDDC2, HFE, HHATL, HHIPL1, HID1, HIPK2, HIVEP3, HLA-DOA, HLA-DPA1, HLA-E, HLA-G, HLCS, HMHB1, HMX2, HNF1B, HPGDS, HS3ST3A1, HSF2BP, HSH2D, HSP90AA1, HSPA12A, HTR1E, HTR2A, HTRA1, HTRA4, HTT, ICA1L, IFI16, IFRD1, IFT38, IGDCC4, IGF1R, IGSF11, IGSF21, IKZF3, IL12RB1, IL12RB2, IL17RE, IL18BP, IL20, IL2RA, INF2, ING3, INPP5A, INPP5D, INTS1, IQCE, IQSEC1, IRAK3, IRF5, ISG15, ITGA4, ITGAE, ITPR3, ITPRIPL1, ITSN2, JAG2, JAKMIP1, JAKMIP3, KALRN, KCNIP4, KCNJ11, KCNJ8, KCNK1, KCNMA1, KCNQ1, KCNS3, KCNT1, KCTD5, KIAA0513, KIAA0930, KIAA1671, KIF13B, KIR2DL4, KIRREL3, KLHDC8A, KLHL29, KNDC1, KRT1, KY, LAIR1, LAIR2, LAMA2, LAMA5, LAPTM5, LARP4B, LEMD3, LFNG, LGMN, LGR6, LHFPL6, LHPP, LIF, LILRB1, LILRB2, LIMD2, LMO3, LMOD2, LMTK1, LPAR2, LPCAT1, LRP5, LRPAP1, LRRC27, LRRC34, LRRC8C, LRRFIP1, LSM2, LY75, LYN, LYNX1, MAB21L4, MACC1, MAD1L1, MAN2B2, MAP3K6, MAP4K2, MARCHF8, MARCO, MAS1L, MB, MB21D2, MBP, MC3R, MCF2L, MCPH1, MECOM, MEIS3, MESP2, METTL22, MEX3A, MGAT1, MGAT5B, MGMT, MKNK2, MLIP, MLX, MMRN1, MOB3A, MPG, MPHOSPH9, MPPED2, MSI2, MSRA, MTMR11, MTMR7, MTUS2, MYB, MYCN, MYO10, MYO1C, MYO1F, MYO1G, MYO7B, MYOM2, MYT1L, NAALAD2, NADSYN1, NAGPA, NALCN, NARF, NBEAL2, NCALD, NCAM1, NCKAP1L, NCOR2, NCR2, NDST1, NDUFAF6, NDUFS6, NDUFS8, NDUFV1, NEDD9, NEIL1, NEU4, NFASC, NFE2L3, NFKBIL1, NHSL1, NKX2-3, NKX6-1, NLGN2, NLRP14, NMUR1, NOTCH3, NOTCH4, NPR3, NR2F6, NR3C2, NRG1, NRROS, NSF, NSFL1C, NSG1, NSUN6, NT5C3A, NTHL1, NTM, NTRK3, NUAK1, NUP210, NXN, NXPE3, OBSCN, OCA2, OGA, OGFOD3, OLFM2, OR13A1, OTX1, OXER1, P3H2, PACRG, PACS2, PALD1, PARD3, PARP15, PARP4, PASK, PBX1, PC, PCCA, PCDH7, PCDHB7, PCNX3, PDE6B, PDE8B, PDLIM3, PEPD, PFKFB3, PGK2, PHACTR1, PHF11, PHF12, PHLDB3, PID1, PIEZO1, PIK3AP1, PITPNC1, PITPNM3, PITX2, PITX3, PKN1, PKP2, PLA2G2F, PLAC8, PLAGL1, PLCD3, PLEK, PLEKHA2, PLEKHA7, PLEKHM3, PODN, POLN, POM121C, POM121L12, PPFIA1, PPP1R1C, PPP2R2C, PRDM8, PRF1, PRKAG2, PRKAR1B, PRKCA, PRKD1, PRKN, PROK2, PROM1, PROM2, PRPF8, PRR16, PRR4, PRR5, PRR5L, PRRT1, PRTN3, PSMB8, PTDSS2, PTGER4, PTPN21, PTPN6, PTPRC, PTPRG, PTPRN2, PTPRR, PTPRU, PYCARD, QPRT, QTGAL, RAB11FIP1, RAB32, RAB37, RAB5IF, RAC2, RAD52, RADIL, RAP1GAP2, RASA3, RASAL3, RAX2, RBM20, RBM33, RBM47, RBP7, RCAN3, REEP4, RELT, RFC2, RFFL, RFTN1, RFX4, RFX8, RGMA, RGS12, RHO, RHOBTB1, RHOH, RIPOR2, RMDN1, RNASE1, RNASE2, RNPEPL1, ROBO1, ROBO3, RPH3AL, RPN1, RPS6KA2, RPTOR, RRAD, RUNX1, RUNX2, RYR2, SATB1, SATB2, SBNO2, SCARA3, SCARA5, SCARB1, SCARF1, SCML4, SCN4A, SCN5A, SDE2, SDF4, SDHA, SDK1, SEC16B, SEMA3B, SEMA5A, SERINC5, SERPINB5, SERTAD2, SEZ6, SFMBT2, SFSWAP, SFT2D3, SGCB, SGMS2, SGSM1, SH3BP4, SH3PXD2B, SHANK1, SHANK2, SHC2, SHROOM1, SIDT1, SIGLEC6, SIM1, SIRPA, SKAP1, SKI, SLAMF7, SLC10A4, SLC12A6, SLC12A7, SLC15A3, SLC15A4, SLC16A3, SLC16A5, SLC1A2, SLC1A3, SLC22A11, SLC22A12, SLC35E2B, SLC38A2, SLC38A8, SLC43A2, SLC51A, SLC5A2, SLC7A5, SLC7A9, SLC9A1, SLC9D1, SLCO2B1, SLCO3A1, SLCO5A1, SLFN12L, SLFN13, SLIT3, SLX4, SMOC2, SMYD4, SNX20, SNX29, SOAT2, SORBS1, SORCS2, SORL1, SOX13, SOX5, SPATA31H1, SPATC1L, SPATS2, SPEG, SPG11, SPINT2, SPNS3, SPO11, SPSB4, SPTBN1, SPTBN4, SPTSSB, SRI, SRSF10, SSUH2, ST3GAL1, STARD13, STAT5A, STAU2, STC2, STEAP3, STOM, STOX1, STXBP2, SUCLG2, SWSAP1, SYBU, SYNJ2, SYT1, SYT17, SYT9, TACC1, TACC2, TAFA2, TBC1D10C, TBC1D12, TBC1D24, TBCD, TBXAS1, TCF21, TCF7L2, TCN1, TEC, TECPR1, TECR, TECTA, TENM4, TENT5B, TEX26, TEX30, TEX35, TFDP1, TFR2, TGFBRAP1, TGM5, THAP4, THEMIS, THRB, THSD4, TINAGL1, TIPE1, TJP2, TLDC2, TLN2, TLR1, TM6SF1, TMC6, TMCC2, TMEM131, TMEM132C, TMEM92, TMPRSS5, TMTC4, TNF, TNFRSF10B, TNFRSF21, TNFSF8, TNIK, TNS1, TNS3, TNS4, TOMM40L, TOP1MT, TOX, TP73, TPD52L2, TRAF1, TRAPPC3, TRAPPC9, TRIM15, TRIM27, TRIM29, TRIM40, TRIM41, TRIM42, TRIP11, TRPM1, TRPV4, TRRAP, TSBP1, TSPAN32, TSPAN9, TTC22, TUBA3C, TVP23A, TWIST1, TXK, UBAC2, UBE2K, UGDH, UGGT2, UHRF1, ULBP1, UNC13D, UNC5A, UNKL, USP30, UTRN, UXS1, VANGL2, VARS1, VENTX, VEPH1, VGLL4, VWA3B, VWCE, WASF3, WBP1L, WDR1, WDR26, WDR45B, WIPF1, WIPI2, WNT5B, WSCD2, XCL2, XXYLT1, YPEL3, ZBTB12, ZBTB38, ZBTB44, ZBTB46, ZBTB8B, ZC3H12A, ZC3H3, ZDHHC14, ZDHHC20, ZFP2, ZFP64, ZFPM1, ZFPM2, ZFR2, ZFYVE28, ZIM2, ZMIZ2, ZNF217, ZNF423, ZNF425, ZNF549, ZNF668, ZNF69, ZNFX1, ZP3
